Source: Rummagene, which extracts columns of genes from supplementary tables. Genes are given as human symbols even where the study used another organism, and not in the table's order.

Genes (8): FADS2, DGAT1, ACTB, DGAT2, PLIN2, BCL2, FABP3, YWHAZ
Column: MRD-92-e70052.nxml-Table_1-Primer

Paper: PMC12391639
